Paper: PMC9484176
Gene lists read by software from the paper's tables and supplementary files (Rummagene). Names were converted to human gene symbols, whatever the organism studied; row order is not kept.

Column: 12920_2022_1340_MOESM6_ESM.xlsx-Sheet1-Table_S5_The_correlation_of_FDA_approved_drugs_Z_scores_with_the_IRG_expression_values; 12920_2022_1340_MOESM5_ESM.xlsx-Sheet1-Table_S4_Multivariate_Cox_analysis_stepwise_regression_models_for_the_construction_of_an_IRGS
Caption: LUAD, therefore we further revealed the multi-dimensional characteristics of these eight IRGS-S genes (ADM, CD**6**)  Additional file 6. Table S5. The correlation of FDA approved drugs Z scores with the IRG expression values
Genes (8): ADM, CD69, GNAI3, PCDH7, PSEN1, SLC11A2, TLR2, TNFSF9

Column: 12920_2022_1340_MOESM4_ESM.xlsx-Sheet1-Table_S3_The_overlapping_differentially_expressed_genes_DEGs_among_the_three_tumor_molecular_subtypes
Caption: Although the consensus clustering algorithm based on 2**4**  Additional file 4. Table S3. The overlapping differentially expressed genes (DEGs) among the three tumor molecular subtypes
Genes (149): ABHD14A, ACTA2, ACTR2, ADAM19, ANGPTL2, ANO6, ANTXR1, ANTXR2, ARHGAP10, ARHGAP25, ARHGEF6, ARPC2, ATP5IF1, AXL, BICD1, BTK, C1R, C1S, C1orf210, C2orf15, CACFD1, CALD1, CALHM5, CAVIN1, CCN2, CCN4, CD209, CHST11, CLIC4, CMTM3, COL6A3, CORO1C, CRISPLD2, CTSB, CTSK, DSE, ELK3, EMILIN1, EMP1, EMP3, ESRP2, FAM174B, FAP, FBN1, FBXW4, FCGR3A, FLI1, FLNA, FMNL1, FNDC3B, FOXA2, FRMD6, FSTL1, GBP1, GBP2, GGTA1, GIMAP8, GLIPR1, GLT8D2, GNAI2, GNAI3, GPRC5C, HAPLN3, HIC1, IL15RA, IL2RA, IRF8, ITGAV, ITPRIP, KBTBD8, KCNJ11, LAMA4, LAMB1, LATS2, LDHD, LHFPL2, LILRB2, LIMS1, LOX, LUZP1, MAFB, MCUB, MED11, MED9, MFGE8, MMP2, MRC2, MRGPRF, MRPS25, MRPS26, NBL1, NEK8, NEXN, NTAN1, OLFML2B, P4HTM, PALLD, PDCD1LG2, PDGFRB, PIP4K2A, PPP1R18, PRR16, PRRX1, PTAFR, PYCR2, RAB17, RAB23, RAB31, RAB40B, RASSF2, RCSD1, RECQL, SEPTIN8, SETD4, SFTA2, SH3BGRL, SLC25A16, SLC9A9, SPARC, SSH1, STAMBPL1, STAT1, SUOX, TAGLN, TCEANC, TGM2, THBS1, TIMP2, TIMP3, TM7SF2, TMCC3, TMEM273, TMEM9, TNFAIP3, TNFSF4, TNIP2, TNS3, TPM4, TRAM2, TSHZ3, TSTD1, TUBB6, VCAM1, VCL, VIM, ZDHHC16, ZNF444, ZNF76, ZYX

Column: 12920_2022_1340_MOESM2_ESM.xlsx-Sheet1-Table_S1_The_list_of_immune_signatures_gene_sets
Caption: were calculated based on the ssGSEA algorithm using the corresponding gene sets (Additional file **2**)  Additional file 2. Table S1. The list of immune signatures gene sets
Genes (47): ADORA2A, BTLA, BTNL2, CD160, CD200, CD200R1, CD244, CD27, CD274, CD276, CD28, CD40, CD40LG, CD44, CD48, CD70, CD80, CD86, CTLA4, HAVCR2, HHLA2, ICOS, ICOSLG, IDO1, IDO2, KIR3DL1, LAG3, LAIR1, LGALS9, NRP1, PDCD1, PDCD1LG2, TIGIT, TMIGD2, TNFRSF14, TNFRSF18, TNFRSF25, TNFRSF4, TNFRSF8, TNFRSF9, TNFSF14, TNFSF15, TNFSF18, TNFSF4, TNFSF9, VSIR, VTCN1

Column: 12920_2022_1340_MOESM2_ESM.xlsx-Sheet1-Unnamed_1
Caption: were calculated based on the ssGSEA algorithm using the corresponding gene sets (Additional file **2**)  Additional file 2. Table S1. The list of immune signatures gene sets
Genes (23): ADORA2A, BTLA, CD160, CD244, CD274, CD96, CSF1R, CTLA4, HAVCR2, IDO1, IL10, IL10RB, KDR, KIR2DL1, KIR2DL3, LAG3, LGALS9, NECTIN2, PDCD1, PDCD1LG2, TGFB1, TIGIT, VTCN1

Column: 12920_2022_1340_MOESM2_ESM.xlsx-Sheet1-Unnamed_2
Caption: were calculated based on the ssGSEA algorithm using the corresponding gene sets (Additional file **2**)  Additional file 2. Table S1. The list of immune signatures gene sets
Genes (45): CD27, CD276, CD28, CD40, CD40LG, CD48, CD70, CD80, CD86, CXCL12, CXCR4, ENTPD1, HHLA2, ICOS, ICOSLG, IL2RA, IL6, IL6R, KLRC1, KLRK1, LTA, MICB, NT5E, PVR, RAET1E, STING1, TMIGD2, TNFRSF13B, TNFRSF13C, TNFRSF14, TNFRSF17, TNFRSF18, TNFRSF25, TNFRSF4, TNFRSF8, TNFRSF9, TNFSF13, TNFSF13B, TNFSF14, TNFSF15, TNFSF18, TNFSF4, TNFSF9, ULBP1, VSIR

Column: 12920_2022_1340_MOESM2_ESM.xlsx-Sheet1-Unnamed_3
Caption: were calculated based on the ssGSEA algorithm using the corresponding gene sets (Additional file **2**)  Additional file 2. Table S1. The list of immune signatures gene sets
Genes (118): ACAP1, ARHGAP15, ARHGAP25, ARHGAP30, ARHGAP9, CCL5, CCR2, CCR7, CD2, CD247, CD27, CD28, CD38, CD3D, CD3E, CD3G, CD40, CD48, CD52, CD53, CD6, CD79A, CD86, CD8A, CFH, CFHR1, CLEC2D, CORO1A, CSF2RB, CST7, CYBB, DOCK11, DOCK2, DOK2, EVI2B, F5, FCRL3, FCRL5, FYB1, GIMAP4, GIMAP5, GIMAP6, GIMAP7, GLYR1, GPR171, GPR18, GPSM3, GZMK, HCLS1, HCST, ICOS, IFFO1, IKZF1, IL10RA, IL16, IL2RB, IL2RG, IL7R, INPP5D, IRF4, ITGA4, ITK, ITM2C, KLHL6, KLRD1, KLRK1, LAT, LAX1, LCK, LCP2, LILRB1, LPXN, LY9, MAL, MFNG, MPEG1, MS4A1, MS4A6A, MZB1, NCF4, NCKAP1L, NLRC3, P2RY8, PAG1, PARVG, PAX5, PIK3CD, PLAC8, PLEK, PRKCB, PRKCQ, PTPRC, PTPRCAP, PVRIG, RIPOR2, SASH3, SELL, SELPLG, SH2D1A, SIRPG, SIT1, SLAMF1, SLAMF6, SPNS1, STAT4, STK10, TARP, TBC1D10C, TBX21, TCL1A, THEMIS2, TIGIT, TNFRSF4, TRAF3IP3, TRAT1, VAMP5, XCL1, XCL2

Column: 12920_2022_1340_MOESM2_ESM.xlsx-Sheet1-Unnamed_4
Caption: were calculated based on the ssGSEA algorithm using the corresponding gene sets (Additional file **2**)  Additional file 2. Table S1. The list of immune signatures gene sets
Genes (6): GBP4, GBP5, IFNA1, IRF1, IRF2, JAK2

Column: 12920_2022_1340_MOESM2_ESM.xlsx-Sheet1-Unnamed_6
Caption: were calculated based on the ssGSEA algorithm using the corresponding gene sets (Additional file **2**)  Additional file 2. Table S1. The list of immune signatures gene sets
Genes (19): HLA-A, HLA-B, HLA-C, HLA-DMA, HLA-DMB, HLA-DOA, HLA-DOB, HLA-DPA1, HLA-DPB1, HLA-DQA1, HLA-DQA2, HLA-DQB1, HLA-DQB2, HLA-DRA, HLA-DRB1, HLA-DRB5, HLA-E, HLA-F, HLA-G
